Paper: PMC9021960
Source: Rummagene, which extracts columns of genes from supplementary tables. Genes are given as human symbols even where the study used another organism, and not in the table's order.

Column: fmicb-13-830741.nxml--Integrated_gene
Caption: integrated fragments in human genome chromosomes across T, NT, and FNT samples was found (**Table 3**)  The description of HBV RT integration in tumor samplesAlphoid-like repetitiveABCG2Alpha-satelite repeatUnknownFN1RGS6WACST3GAL4FAT4ADD1CEP270ALDH18A1SRARCEWSR1ESRRG
Genes (10): ABCG2, ADD1, ALDH18A1, ESRRG, EWSR1, FAT4, FN1, RGS6, ST3GAL4, WAC
